Paper: PMC6524174
Source: Rummagene, which extracts columns of genes from supplementary tables. Genes are given as human symbols even where the study used another organism, and not in the table's order.

Column: AMS-15-33903.nxml--Gene
Caption: or likely pathogenic (class 4 and 5 according to ACMG guidelines), as shown in **Tables III**  Variants’ classification according to ACMG guidelinesMYBPC3MYH7SCN5ATNNT2DSPACTN2CSRP3MYH6MYOM1RAF1DSG2MYL2CACNA1CGLANEBLMYL3TNNI3TPM1PTPN11
Genes (19): ACTN2, CACNA1C, CSRP3, DSG2, DSP, GLA, MYBPC3, MYH6, MYH7, MYL2, MYL3, MYOM1, NEBL, PTPN11, RAF1, SCN5A, TNNI3, TNNT2, TPM1
